Paper: PMC4079602 (part 2 of 2)
Source: Rummagene, which extracts columns of genes from supplementary tables. Genes are given as human symbols even where the study used another organism, and not in the table's order.

Column: pone.0100910.s010.xlsx-42d_male-Unnamed_16
Genes (1074): AARS1, AATF, ABCA12, ABCB6, ACADM, ACADVL, ACAP2, ACHE, ACP2, ACSL6, ACSS2, ACTA2, ACTB, ACTR1B, ACTR6, ACVR1B, ACVR2A, ADAM10, ADAMTS8, ADAP1, ADCY1, ADH5, ADI1, ADIPOR1, ADPRS, ADSS2, AGA, AGPAT3, AGPAT4, AHCYL1, AHNAK, AIMP1, AIP, AK1, AKAP1, AKAP9, AKR1A1, AKR1B1, AKTIP, ALAS2, ALDH9A1, ALDOA, ALG5, AMFR, AMPD3, ANGPTL7, ANKRD11, ANKRD12, ANKRD22, ANKRD9, ANO1, ANO2, ANTXR2, ANXA1, ANXA2, ANXA5, AOC3, AP2M1, AP3B1, AP4B1, APLP2, APOE, AQP3, ARCN1, ARF1, ARFGAP2, ARHGDIB, ARHGEF16, ARHGEF7, ARID4A, ARL11, ARL4C, ARL6IP1, ARL6IP5, ARPC1A, ARPC1B, ARPC5, ARPP19, ARRDC2, ASAH1, ASB16, ASPH, ASS1, ASTE1, ATG3, ATOH1, ATP1B1, ATP2A1, ATP2B1, ATP5F1A, ATP5MK, ATP5PF, ATP6V0C, ATP6V1F, ATRX, B2M, B3GNT3, BACE2, BAIAP3, BCAP31, BCAS2, BCAT1, BCKDHB, BCR, BDNF, BFSP2, BIRC5, BLOC1S4, BMP2K, BMP4, BMPR1B, BRD3, BTBD10, BTK, BZW2, C1D, C22orf31, C9orf78, CACNA1C, CACNA1D, CACNG1, CANX, CAPG, CAPN10, CAPN5, CAPNS1, CAPRIN1, CAPZB, CASK, CASP3, CASP9, CAV3, CAVIN1, CAVIN2, CBS, CCDC28A, CCDC47, CCDC88A, CCL1, CCNA2, CCNB3, CCND1, CCND2, CCNF, CCNL1, CCT6A, CCT7, CD151, CD53, CD74, CD81, CD82, CD9, CDC34, CDC50A, CDC7, CDCA3, CDH1, CDK13, CDK16, CDK9, CDX4, CEBPG, CEBPZ, CELA2A, CELF6, CELSR1, CENATAC, CERCAM, CERT1, CFAP263, CFAP298, CFDP1, CFHR2, CFL1, CHCHD3, CHD1L, CHIC2, CHMP1A, CHMP2A, CHMP4B, CHRM2, CHST14, CHTF18, CHURC1, CIT, CKMT2, CLCN7, CLDN10, CLDN3, CLDN4, CLDN8, CLIC1, CLK2, CLPX, CMPK1, CMTM6, CNIH1, CNPY3, COASY, COL11A1, COL14A1, COL17A1, COL1A1, COL1A2, COL2A1, COL3A1, COLEC12, COPG1, COPS8, CORO1C, COTL1, COX15, COX5A, COX7C, COX8A, CP, CPA1, CPEB3, CPEB4, CPT1A, CPT2, CPVL, CRABP1, CRABP2, CREBBP, CRY1, CRY2, CRYGB, CSTF1, CTDSP2, CTDSPL2, CTH, CTSA, CTSB, CTSK, CTSL, CTSS, CTSV, CTSZ, CUL2, CUL5, CXCL14, CXCR3, CYB5A, CYBA, CYLD, CYP1A1, CYP2E1, CYP2J2, CYRIB, CYSLTR2, DAG1, DBT, DBX2, DCUN1D2, DDX11, DDX19B, DDX41, DDX49, DDX5, DDX6, DEDD, DGKB, DGKZ, DHDH, DHODH, DHPS, DHRS7, DKK2, DLD, DLGAP1, DLGAP5, DLST, DLX3, DLX5, DMBT1, DMRT2, DNAAF11, DNAAF4, DNAH5, DNAH9, DNAJC3, DNASE1L3, DNM1L, DNPEP, DOCK8, DPM3, DSG2, DSP, DTD2, DTNB, DUSP7, DYNC1H1, DYNC1I2, DYRK2, EBAG9, ECD, ECEL1, EEF1D, EEF1G, EEF2, EGFR, EGLN1, EGLN3, EGR1, EGR3, EHF, EIF3B, EIF3F, EIF3I, EIF3L, EIF3M, EIF4A1, EIF4EBP2, EIF4EBP3, EIF4G2, EIF4H, ELAVL1, ELF1, ELF3, ELOVL6, EMSY, EMX1, ENAH, ENTPD2, EPB41, EPCAM, ERICH3, ERLEC1, ERP44, ESRP1, ETFDH, ETV1, EVPL, EXOC3, EXOSC4, EXOSC9, EXT2, EYA1, F11R, FAM13C, FAM3C, FAN1, FAR1, FAT3, FBLN1, FBP1, FBXL5, FBXO2, FBXO30, FBXO32, FBXO34, FGF18, FGF3, FGF8, FGFR1OP2, FGFR2, FKBP2, FLNB, FOSL2, FOXP1, FTSJ3, FUS, FUT9, FXR2, FZD10, GAB1, GABARAP, GALM, GALNT6, GATA2, GATAD2A, GATD3, GATM, GCNT4, GDAP2, GET4, GGH, GGPS1, GINS2, GJB3, GJC1, GLDC, GLI3, GLMN, GLO1, GLOD4, GLRA1, GLUL, GMDS, GNB3, GNE, GNL2, GNS, GOLGA5, GOLGA7, GOLIM4, GOLPH3, GOSR1, GOSR2, GPA33, GPALPP1, GPD1, GPI, GPM6B, GPRC5B, GPSM2, GPT, GRB2, GREM2, GRN, GSKIP, GSN, GSPT1, GSTP1, GTF3C3, H2AZ2, HACD3, HAO1, HARS1, HAUS4, HDAC3, HDLBP, HERPUD1, HES5, HGD, HIC1, HIF1AN, HIRA, HLA-DPA1, HMG20A, HMG20B, HMGA1, HMGB2, HMGCL, HNF4A, HNRNPAB, HNRNPC, HOMEZ, HOXA1, HOXA10, HOXA11, HOXB5, HOXB6, HOXC8, HOXD12, HP1BP3, HSD17B12, HSP90AB1, HSPA4L, HSPA8, HYAL4, IDE, IER2, IFI44L, IFRD1, IFRD2, IFT52, IKBKB, IKZF5, IL10RB, ILF3, IMPDH1, IMPDH2, INA, ING3, INHBA, INSIG1, IPO7, IQGAP1, IRF1, IRF2BP2, IRF5, IRX3, ITGB1, ITM2B, ITPKB, ITPR3, ITPRID2, ITSN1, IVD, IVNS1ABP, JAM3, JMJD6, JUP, KAT7, KBTBD8, KCNK5, KDELR2, KIAA1328, KIF14, KIZ, KLC1, KLF4, KLHL12, KLHL31, KLHL40, KLHL41, KMT2A, KMT2E, KMT5A, KPNA3, KPNA4, KPTN, KRT15, KRT16, KRT17, KRT19, KRT8, LAMP2, LARP7, LCP1, LDB3, LDHA, LGALS4, LGMN, LIMK2, LIN37, LIN7C, LIPG, LITAF, LMAN1, LMAN2, LMF2, LMNA, LMNB1, LMO2, LNPK, LNX1, LNX2, LONRF3, LPIN1, LRRC1, LRRC17, LRRC20, LRRC59, LSM14A, LSR, LTF, LY75, LZTR1, MAD2L1, MAD2L2, MAEA, MAF1, MAFB, MAK, MANF, MAOB, MAP1LC3B, MAP3K14, MAP3K4, MAPK1, MAPK12, MAPK8, MAPKAPK2, MARVELD3, MAT2A, MAT2B, MBOAT7, MBP, MC2R, MCAT, MCFD2, MCL1, MCRS1, MED25, MEGF10, MEIS1, METAP1, METAP2, METRNL, MFAP1, MGAT1, MGAT2, MGST3, MICAL3, MIER1, MINPP1, MMAB, MMP14, MOB1B, MOCS3, MPRIP, MRPL45, MRPL49, MRPS16, MRPS30, MRPS35, MRTO4, MSRB1, MTHFS, MTMR1, MTMR4, MTMR6, MTNR1B, MXD4, MYB, MYBPC1, MYCBP, MYF5, MYH1, MYH9, MYL1, MYL2, MYL6, MYO7A, MYOF, MYOM2, NAA15, NAP1L4, NCK1, NCOA5, NDFIP1, NDFIP2, NDST1, NDUFA13, NDUFA2, NDUFA5, NDUFA6, NDUFA9, NDUFB10, NDUFS5, NDUFS7, NDUFV2, NENF, NEO1, NFIL3, NFYB, NHP2, NIFK, NIPA2, NLGN1, NMRK2, NMT1, NOG, NOMO2, NOP16, NOP53, NPDC1, NPEPL1, NPEPPS, NQO1, NR2F6, NR3C1, NT5C2, NTN4, NUCB1, NUCKS1, NUDT3, NUDT9, NUMA1, NUP133, NVL, NXF1, OAZ1, OCLN, OCM, OFD1, OGDH, OGT, OLFM1, OPTN, OS9, OTOP1, OXCT1, P2RX4, PABPC1, PACSIN3, PADI2, PAFAH1B1, PAICS, PAPSS2, PAX6, PAX8, PCCA, PCCB, PCF11, PDCD5, PDCD6, PDCD6IP, PDE11A, PDGFA, PDGFRL, PDIA3, PDIA4, PER2, PERP, PEX16, PFDN6, PFKFB3, PFKM, PGD, PGK1, PGRMC2, PHPT1, PIAS4, PIGB, PIGU, PIK3C2A, PIK3C3, PIM1, PKHD1L1, PKM, PKNOX2, PKP1, PKP3, PLA2G15, PLAGL2, PLEKHA1, PLEKHF1, PLK2, PLPP5, PMPCA, PNMA1, PODXL2, POFUT1, POLR1C, POLR1E, POMC, PON2, POU3F4, PPDPF, PPIF, PPL, PPM1A, PPP1R11, PPP1R13B, PPP1R3B, PPP2R2A, PPP2R3C, PPT1, PRDX1, PRKAB2, PRKCG, PRKD1, PRKDC, PRPS1, PRRX1, PRSS8, PSAP, PSMC3IP, PSME1, PSME3, PTBP1, PTBP3, PTGIS, PTGS2, PTH1R, PTPA, PTPN1, PTPN6, PTPRA, PTPRB, PTPRK, PTPRO, PVALB, PXN, PYCARD, QDPR, QTRT1, RAB10, RAB11B, RAB14, RAB18, RAB1A, RAB22A, RAB2A, RAB32, RAB36, RAB5IF, RABAC1, RABGEF1, RACK1, RAD1, RAD21, RAD51C, RALY, RAN, RANBP1, RARG, RASA1, RASGRP4, RASSF1, RBBP4, RBBP6, RBCK1, RBM15, RBM22, RBP4, RCOR1, RDH11, RECQL5, RER1, RGL1, RGS12, RGS14, RGS2, RGS3, RHOC, RHOT1, RIOK2, RIPK4, RNASEH2A, RNF10, RNF11, RNF144B, RNF20, ROCK1, RPL10, RPL15, RPL23, RPL23A, RPL27A, RPL31, RPL5, RPN1, RPS12, RPS17, RPS18, RPS20, RPS23, RPS24, RPS27A, RPS5, RRAS, RRS1, RSL24D1, RSPH1, RSPH6A, RXFP2, RXRA, S100A4, SAFB, SALL1, SCAMP2, SCD, SDF4, SEC22A, SEC61A1, SELENOP, SELENOT, SELENOW, SEMA4D, SEPTIN2, SERBP1, SERP1, SERPINB1, SERPINF1, SERPINH1, SESN1, SF3A1, SFR1, SFT2D1, SGMS1, SH3GL1, SH3GL2, SH3YL1, SHMT2, SHROOM2, SINHCAF, SIPA1L1, SIRT5, SIX6, SLC12A9, SLC16A1, SLC16A3, SLC16A9, SLC17A6, SLC1A3, SLC24A4, SLC25A17, SLC25A22, SLC2A8, SLC30A9, SLC35B2, SLC35E2B, SLC35F6, SLC37A4, SLC38A5, SLC39A6, SLC3A2, SLC44A2, SLC49A4, SLC4A1, SLC4A1AP, SLC9A8, SLCO3A1, SLIT1, SLU7, SMAD4, SMAD6, SMARCA1, SMARCA5, SMC4, SMOX, SMYD1, SNAP23, SNAPC3, SNAPC4, SNRPA, SNTB1, SNX1, SNX12, SNX4, SNX6, SOCS3, SOX10, SOX2, SOX9, SP3, SP5, SP8, SPEN, SPI1, SPNS1, SPON2, SQOR, SQSTM1, SRP19, SRPX2, SRRM1, SRSF1, SRSF11, SSB, SSBP4, SSR2, STAR, STARD3, STAT1, STRBP, SUCLA2, SULT1A2, SUPT20H, SYAP1, SYNE1, SYNE2, SYNJ2BP, SYT14, TADA2A, TAF10, TAGLN, TAGLN3, TARDBP, TAX1BP3, TBC1D17, TBCB, TBCC, TBCE, TBL2, TBP, TBX1, TCF20, TCF7L1, TCIM, TCP1, TECTA, TEK, TEX264, TFAP2C, TGFBR2, TGM3, THAP12, THAP4, THOC2, THOP1, THRB, TIMM8B, TIMMDC1, TIPARP, TIPE3, TJP2, TK2, TLE5, TLN1, TM2D2, TM9SF4, TMBIM6, TMED10, TMED2, TMED9, TMEM11, TMEM167B, TMEM47, TMEM59, TMSB4Y, TNFAIP1, TNFAIP8, TNFRSF21, TNNC2, TNNT3, TOB1, TOMM40, TOP2A, TP53INP2, TPM3, TPT1, TRAM1, TRAPPC8, TRIM25, TRIP10, TRIP11, TRPM7, TSC22D4, TSFM, TSG101, TSGA10, TSHB, TSPAN14, TSPAN9, TTLL1, TTN, TXN, TXNDC5, U2AF2, UBC, UBE2A, UBE2E3, UBE2G1, UBE2N, UBL3, UBTD2, UBTF, UBXN6, UEVLD, UFD1, UGDH, UGT1A1, UPF1, UPK1A, UQCC2, UQCR11, UQCRC1, UQCRC2, USF2, USO1, USP49, USPL1, UTP15, UVRAG, VDAC2, VDR, VEZF1, VMA12, VPS28, VPS45, VWA5A, WDHD1, WDR1, WNT1, WT1, XBP1, XPO1, YAP1, YIF1A, YIPF3, ZC3H18, ZC3HC1, ZCCHC9, ZDHHC4, ZFAND4, ZFP36L1, ZFP36L2, ZNF135, ZNF180, ZNF184, ZNF45, ZNF609, ZNF622, ZNRF1, ZRANB1, ZSWIM8, ZYG11B

Column: pone.0100910.s010.xlsx-42d_male-Unnamed_18
Genes (781): AARS1, ABT1, ACHE, ACIN1, ACP2, ACTR1B, ACVR1B, ADIPOR1, ADPRS, ADSS1, ADSS2, AGPAT3, AHCYL1, AIFM1, AIP, AK1, AK8, AKR1A1, AKR1B10, AKTIP, ALDH9A1, ALG5, AMFR, AMPD1, AMY1C, ANGPTL7, ANKAR, ANKRD52, ANKRD54, ANKRD9, ANXA1, ANXA13, ANXA6, AP2M1, AP3D1, APH1A, APOE, APOO, APOOL, ARF5, ARFIP2, ARHGDIB, ARID4A, ARL4C, ARL6IP1, ARPC1A, ARPC1B, ARPC2, ARRDC2, AS3MT, ASB16, ASL, ASRGL1, ATG13, ATG14, ATOH1, ATP5F1A, ATP5PF, ATP6V1F, B2M, B3GAT1, B3GAT2, B9D2, BACC1, BACE2, BAIAP2L1, BBOX1, BCAP31, BCAS2, BCAT2, BFSP2, BLNK, BLOC1S4, BORCS6, BORCS7, BSDC1, BSG, BZW2, C1GALT1, C6orf62, CAB39L, CACNA1C, CANT1, CANX, CAPRIN1, CASP9, CAVIN2, CBFB, CCDC174, CCDC24, CCDC28A, CCDC43, CCDC47, CCNF, CCNH, CCT6A, CCT7, CD151, CDC34, CDC50B, CDC7, CDH1, CDH23, CDX4, CEBPG, CERT1, CFAP263, CFAP298, CFAP58, CFLAR, CH25H, CHAC2, CHD1L, CHIC2, CHMP2A, CHRM2, CHST14, CHUK, CKMT2, CLASRP, CLDN3, CLDN4, CLDN7, CLDN8, CLIC1, CLIC5, CLK2, CLN3, CLPTM1L, CMTM4, CMTM6, CNEP1R1, CNIH1, CNKSR1, CNPY3, COG7, COL2A1, COMMD3, COPB2, CORO7, COTL1, COX15, COX6A2, COX7C, CP, CPA2, CPVL, CRABP1, CRABP2, CREG2, CRELD2, CRY1, CSNK1A1L, CSNK1G1, CTDSP2, CTSB, CTSL, CTSV, CTSZ, CXCL14, CYB5A, CYBA, CYP1A1, CYP3A5, DAG1, DBX1, DCAF10, DCAF12, DCUN1D1, DDX11, DDX49, DDX5, DERL1, DGKA, DHDH, DHODH, DHPS, DLAT, DLD, DLGAP3, DLL4, DLST, DLX5, DMRT2, DNAAF10, DNAAF4, DNAJB14, DNAJC28, DNAJC3, DNM1L, DNPEP, DOHH, DPH5, DSPP, DUSP6, DYNLL2, DZIP1, E4F1, EBAG9, ECD, EEF1D, EEF1G, EGFR, EGLN3, EI24, EIF1AX, EIF3E, EIF3H, EIF4A2, EIF4EBP2, EIF4EBP3, EIF4G2, EIF4H, EIF5A, ELAVL1, ELF1, ELOVL1, ELOVL6, ELP6, EMC8, EML2, ENTPD4, EPC2, EPHA7, EPOR, ERBB3, ERLEC1, ERLIN1, ERP44, ESRP2, ESRRA, ETFDH, ETHE1, ETV4, EXD1, EXOC3, EXOSC9, EYA1, F11R, FAM3C, FBLN1, FBP2, FBXO25, FBXO30, FBXO32, FBXO36, FBXO44, FCHO2, FGF17, FGFR1OP2, FGFR3, FHL5, FKBP2, FSD1, FSHB, FXR1, GAB1, GALM, GART, GATA2, GATAD1, GATAD2A, GCNT4, GGPS1, GINS2, GJB4, GLB1, GLDC, GLMN, GLO1, GLUL, GM2A, GMDS, GMPR, GNE, GNGT1, GNL2, GOLGA5, GOLM1, GOSR1, GOSR2, GPD2, GPSM2, GREM2, GSKIP, GSN, GSPT1, GSR, GTF2A2, GUK1, H2AZ1, HACD3, HARBI1, HARS1, HAUS4, HBD, HBP1, HDAC3, HDLBP, HENMT1, HERPUD1, HGD, HIF1AN, HLA-B, HMGA2, HMGCL, HNRNPAB, HNRNPCL1, HOXA1, HOXA10, HOXB13, HOXB6, HOXC11, HPRT1, HRH1, HSD17B14, HVCN1, ICMT, IFRD1, IFRD2, IFT172, IFT56, IKZF5, ILRUN, IMPDH1, IMPDH2, ING1, ING3, ING4, INTS9, IPO9, IQCH, IRAK1BP1, IRF1, IRX3, ITGA2B, IVD, IVNS1ABP, JMJD4, KBTBD8, KCNH6, KCNJ13, KCNK5, KDSR, KHDC4, KHDRBS1, KIF14, KLC4, KLHL12, KLHL41, KMT5B, KPNA3, KPTN, KRT5, LAMP2, LAMTOR3, LASP1, LCP1, LGMN, LHFPL6, LIMK2, LIPG, LITAF, LMNB2, LMO2, LOC102724197, LONP2, LRRC17, LRRC20, MAEA, MAK, MANF, MAPK12, MAPK9, MBOAT7, MBTPS2, MC2R, MCL1, MCU, MDH2, MECP2, MED20, MED25, METAP1, METRNL, METTL25, MFSD8, MINPP1, MMP10, MOB1B, MOB3C, MOCS3, MORN3, MRPL19, MRPL45, MRPS16, MRPS9, MSI1, MSN, MSRB3, MTDH, MTF1, MTFR1L, MTMR6, MTR, MXD3, MYB, MYBPC1, MYDGF, MYF5, MYH1, MYL1, MYL10, MYOZ2, NAA15, NDUFA11, NDUFA12, NDUFA5, NDUFA6, NDUFA7, NDUFA9, NDUFAF1, NDUFS5, NDUFV2, NEO1, NEURL1, NFATC1, NFIX, NFYB, NIFK, NLE1, NMRK2, NPEPL1, NQO1, NR1H3, NR1H4, NRM, NRN1, NT5C2, NTN4, NUCB2, NUCKS1, NUDT4, NUMB, NUP133, NVL, OAZ1, OCIAD1, OCLN, OCM, ODAD4, OFD1, OGT, OLFM2, ORC2, ORMDL3, OS9, OSR1, OXGR1, PADI2, PAFAH1B1, PAPSS2, PARPBP, PCCA, PCCB, PCGF5, PCYT2, PDCD5, PDCD6, PDE10A, PDIA4, PDLIM2, PEF1, PEX16, PEX19, PEX26, PFDN6, PFKFB3, PFKM, PGD, PGK1, PGM1, PGRMC2, PICALM, PIK3CD, PITPNC1, PKLR, PLCXD1, PLEKHA1, PLEKHA3, PLEKHA8, PLK3, PLPP5, PMP2, POC1A, POLB, POLR1C, POLR1H, PON1, POU2F3, POU3F2, PPIA, PPP1R10, PPP1R11, PPP1R13L, PPP1R3B, PPP2CA, PPP2R2A, PPP4R3B, PPT1, PPTC7, PRAF2, PRDX1, PRDX5, PRKAR2A, PRKCB, PRRG4, PRRX1, PRSS33, PSAP, PSME1, PTEN, PTGDS, PTH1R, PTH2R, PTPN1, PTPN6, PTTG1IP, PURA, PUS7L, PWP2, QTGAL, QTRT1, RAB18, RAB1B, RAB2A, RAB32, RAB43, RAB5IF, RAB7A, RABAC1, RABEPK, RACK1, RAD1, RAD51B, RAD51C, RAD52, RALY, RANBP1, RANBP10, RASL12, RASSF1, RASSF6, RBBP7, RBM17, RBM22, RBM38, RBP4, RCC1, REEP5, REM1, RET, RGL1, RGMB, RGS12, RHEB, RHOB, RHOT1, RHOV, RIOK2, RIPK4, RNF141, RNF144B, RNF220, RNF24, ROPN1L, RPL10, RPL15, RPL19, RPL23, RPL23A, RPL9, RPN1, RPS18, RPS24, RPS27A, RPS5, RRP12, RRS1, S100A4, SAFB2, SCARA5, SCHIP1, SCN4B, SCRN3, SDC4, SDF4, SDHAF4, SEC22A, SEC61A1, SEC61A2, SEC62, SEL1L, SESN1, SESN3, SF3A1, SH3BGRL, SH3BGRL2, SH3GL1, SHISA5, SHOC2, SIX1, SLC16A1, SLC17A5, SLC18B1, SLC1A3, SLC25A16, SLC25A18, SLC25A46, SLC2A12, SLC2A8, SLC30A4, SLC35B2, SLC35F6, SLC37A2, SLC38A3, SLC6A12, SLC8A1, SLC9A8, SLTM, SLU7, SMAD4, SMC4, SMPD4, SNAP23, SNAPIN, SNRPA, SNTB1, SNX4, SNX6, SOCS3, SOX10, SOX9, SPDYA, SPNS1, SPON2, SPR, SRA1, SRL, SRRM1, SRSF1, SRSF11, SRSF7, SSB, SSR2, STAM2, STAR, STARD10, STARD3, STIP1, STOM, STPG2, STT3A, STX4, SUGCT, SULF1, SURF4, SVOPL, SYAP1, TAGLN2, TARDBP, TAX1BP3, TBC1D17, TBC1D22A, TBCB, TBP, TBX1, TCF25, TCF7, TCP1, TEF, TEK, TFRC, THOP1, THRB, TIAL1, TIMM13, TIMMDC1, TIPARP, TK1, TLN1, TM2D2, TM9SF2, TMED10, TMED2, TMED9, TMEM147, TMEM161B, TMEM18, TMEM182, TMEM50A, TMEM62, TNFAIP1, TNFRSF1A, TNFSF10, TNNT3, TOB1, TOMM40, TOP2A, TOR1AIP1, TPGS2, TPM3, TRAPPC6B, TRIB2, TRIP10, TRPM7, TSEN54, TSGA10, TSN, TSPAN1, TSPAN14, TSPAN15, TSPAN31, TSPYL2, TSR1, TSSC4, TSSK6, TTC9C, TTLL3, TUBB4B, TUBD1, UBALD1, UBTF, UCHL5, UCK1, UCP2, UEVLD, UFD1, UGP2, UGT1A6, UPF1, UPK1A, UQCRC1, UQCRC2, USO1, USP22, UST, UTP15, UVRAG, VAMP8, VBP1, VPS28, VWA5A, WBP4, WDR1, WDR43, WDR74, WDR91, WLS, WNT1, WT1, XBP1, XPO6, XRCC5, YARS1, YIF1B, YIPF3, YTHDC1, YWHAE, ZCCHC9, ZDHHC15, ZFP36L1, ZFP36L2, ZNF106, ZNF438, ZNF609, ZNF750, ZNG1B, ZNRF1, ZRANB1, ZYG11B

Column: pone.0100910.s010.xlsx-42d_immature-HUMAN_ORTHOLOG_GENE_SYMBOL
Genes (173): AANAT, ABRA, ABRAXAS2, ALDH18A1, ALDOA, ANO2, AP4M1, ATP1A1, BCL6, BCL7B, BMPR1B, BNIP2, BNIP3, BPNT1, CARHSP1, CASP3, CBLN1, CELF2, CKB, CLCNKA, COL1A1, COL5A2, CPEB1, CRAT, CRCP, CRY2, CRYGS, CTNNBIP1, CTSL, CYP24A1, DAB2, DBT, DLGAP5, DNAJB1, DNAJC10, DNAJC30, DTNBP1, EFNB3, ELAVL1, ENKUR, FNBP4, FOXL1, FRMD6, GAD1, GET1, GLG1, GMFB, GMPPA, GNPAT, GOLGA5, GRB10, GSTO1, GTF2F2, HDAC1, HDLBP, HECTD1, HHIP, HNRNPH1, HSD17B10, IDE, IDH3A, IDH3B, IGDCC3, IGHMBP2, INTS2, IRF2BPL, ITGB1, KAT7, KDELR2, KLF2, KRT19, KRT4, KRT8, L2HGDH, LAMP2, LBH, LDB1, LDHB, LGALS4, LRRC3B, LRRC40, LSM6, MAD2L2, MAP1LC3A, MAPK8, MAPKAPK2, MB, MED21, MFF, MLH1, MPHOSPH10, MRGBP, MYO5A, NAP1L4, NDUFS6, NFIL3, NFU1, NFX1, NIPBL, NOP16, NPC2, NTN1, NXPH1, OLFM2, OPTN, OTUB1, P2RX5, PABPC1, PACRG, PAXBP1, PDGFRL, PEX12, PHPT1, PIM1, PLAC8, PLIN2, PRIM1, PRSS8, PSMC3IP, PSMD8, PTBP1, PTBP2, PTPRE, PUM1, PWP1, PZP, RABIF, RAD23A, RAE1, RNF14, RNF2, RPL15, RPS4X, RTCA, RTN4, RXRA, S100PBP, SAAL1, SEC22B, SELENBP1, SELENOT, SINHCAF, SLC30A5, SMU1, SOCS3, SPAG7, SRSF1, ST3GAL1, ST8SIA2, STK38, STXBP5L, SUMO1, TADA3, TAGLN, TBP, TDRD6, THAP12, THAP4, TOPBP1, TPM1, TRAPPC8, TRIM39, UBE2D1, UBE2G1, UBE2I, UBXN6, UCKL1, URM1, VAPA, WDR83OS, ZBTB2, ZMYND19, ZNF593

Column: pone.0100910.s010.xlsx-42d_immature-HOMOLOGENE_GENE_SYMBOL
Genes (135): AASDHPPT, ADPRM, ALKBH1, AMY2A, ANKS4B, AP4M1, ARMC8, BCL7B, BMPR1B, BOD1, C3, CDIN1, CDK8, CELF1, CISD2, CKB, CLCNKA, CNOT6, COMMD5, COMMD7, CRAT, CRCP, CRYBA1, CRYGD, CSTF1, CTNNBIP1, CTSL, CYB561D1, DDT, DNAJC1, DTNBP1, ELAVL1, EPO, ERH, FBXO6, FOXL1, GET1, GMFB, GMPPA, GOLGA5, GSTO1, HDAC1, HDLBP, HNRNPH2, HSD17B10, IDH2, IGSF21, INTS8, IRF2BPL, ISCU, JMJD4, KATNBL1, KDELR2, KLF2, KRT14, KRT5, LAMP2, LDHA, LOC102724197, LSM6, M6PR, MAP1LC3A, MAPK9, MB, MED21, METTL27, MFF, MLH1, MLX, MOV10, MPPE1, MPZ, MRGBP, MSI1, MYBPC2, NDUFB2, NDUFS6, NPC2, NRBP1, NTN1, NTPCR, NXPH1, OARD1, OCIAD2, OPTN, OTUB1, PBDC1, PDCD2L, PIM1, POPDC1, PRIM1, PRIMPOL, PRSS33, PTCD2, PTPRA, PWP1, PYGM, RAE1, RNF168, RNF2, RPL15, RPL27A, RPL9, RPS4X, RTN4, SAAL1, SACK1H, SH2D5, SKAP2, SLC25A24, SMIM19, SOCS3, SPAG7, SRSF1, SRSF9, STK38, TADA3, TBPL2, TGFB1, TGIF1, TMBIM1, TMEM11, TMEM141, TMEM161B, TRMT44, TSPO, TSPYL2, UBE2C, UBE2D1, UBE2G1, USP9X, WDR83OS, ZMAT5, ZMYND19, ZNF106
